Gene lists read by software from the paper's tables and supplementary files (Rummagene). Names were converted to human gene symbols, whatever the organism studied; row order is not kept.

Genes (59): CCL17 CXCL5 CCL20 CXCL1 TGFB1 CXCL10 SELPLG JAM3 CCL13 TNFSF13 CCL7 CXCL6 CCL2 TGFB2 SIGLEC1 ICOSLG CCL25 CXCL13 HLA-C CXCL9 CCL21 CCL26 CX3CL1 IL13 TGFB3 CXCL11 PDCD1LG2 FASLG MIF LGALS9 VCAM1 TNFSF9 CCL24 CCL5 CD48 MICB HLA-F MICA CXCL2 ALCAM ICAM3 IL34 HLA-G CCL27 TNFSF11 CCL3 IL6 CD86 XCL1 F11R CCL4 CCL11 CXCL16 CCL22 TNFSF10 IL10 IFNB1 ICAM2 CXCL12
Column: 41467_2024_52555_MOESM4_ESM.xlsx-fig3a-c_supp2a-i-Unnamed_4

Genes (41): IL13RA1 SELP CCR2 XCR1 CCR6 CCR5 CXCR6 CD244 TNFRSF17 CXCR4 KIR2DS4 TNFRSF13B FAS IL13RA2 KLRK1 F11R TNFRSF10C TNFRSF10A KIR2DL4 SPN CCR1 CD6 TNFRSF10D CXCR3 TNFRSF9 KIR3DL2 HAVCR2 CX3CR1 CD74 CCR4 JAM3 CXCR5 CD28 CXCR2 PDCD1 CCR7 CSF1R TNFRSF11A CD2 CCR3 CCR9
Column: 41467_2024_52555_MOESM4_ESM.xlsx-fig3a-c_supp2a-i-Unnamed_5

Genes (111): CXCL13 TNFSF10 HLA-C CD48 PDCD1LG2 SPN ALCAM TNFRSF9 CX3CL1 IL13RA1 CCL2 MICA HLA-F CCL27 IFNAR2 LGALS9 PDCD1 CXCR5 ICAM3 ITGAM IL10RA CCL20 CSF1R IFNAR1 CCL5 TGFB1 CXCR4 IFNB1 TNFRSF10D CXCL16 IL34 CCR9 XCL1 CXCL10 IL13 KLRK1 IL10 TNFSF9 XCR1 VCAM1 KIR2DL4 ICAM2 CXCR2 TNFSF13 CD74 CCR2 CXCR3 CCR5 CXCL11 CCL7 IL6R CD28 CCL21 CCL4 ACVRL1 CD6 CCR1 CCL22 CXCL12 ITGAL CCL26 CXCL5 CXCR6 CCL25 TNFRSF10C CXCL6 HLA-G TNFRSF17 CD86 HAVCR2 CCR6 ICOSLG SELP CX3CR1 CCL24 CCL17 CCL13 FAS MICB CCR3 KIR3DL2 SIGLEC1 CXCL1 TNFSF11 TGFBR2 IL13RA2 TGFBR1 CXCL9 CXCL2 CCR7 ITGB2 ITGB1 MIF CCR4 CCL11 IL10RB SELPLG TGFB3 TNFRSF11A ITGA4 CCL3 JAM3 CD244 TGFB2 F11R CD2 FASLG TNFRSF10A IL6ST TNFRSF13B IL6
Column: 41467_2024_52555_MOESM4_ESM.xlsx-supp5-Unnamed_2

Paper: PMC11473774
